Paper: PMC6857764
Gene lists read by software from the paper's tables and supplementary files (Rummagene). Names were converted to human gene symbols, whatever the organism studied; row order is not kept.

Column: dyz190_supplementary_data.docx-1-1
Caption: quality control methods have been described in detail elsewhere3 and are outlined in the **Supplementary Methods**  Click here for additional data file
Genes (10): ALPG AVPR1B KCNQ1 AHRR F2RL3 AGAP2 ARRB1 IER3 PRSS23 GFI1

Column: dyz190_supplementary_data.docx-2-Gene_region; dyz190_supplementary_data.docx-3-Gene_region; dyz190_supplementary_data.docx-4-1; dyz190_supplementary_data.docx-9-1
Caption: quality control methods have been described in detail elsewhere3 and are outlined in the **Supplementary Methods**  Click here for additional data file
Genes (9): KCNQ1 AGAP2 AHRR ALPG PRSS23 GFI1 AVPR1B ARRB1 F2RL3

Column: dyz190_supplementary_data.docx-10-
Caption: quality control methods have been described in detail elsewhere3 and are outlined in the **Supplementary Methods**  Click here for additional data file
Genes (7): AHRR AGAP2 ALPG F2RL3 PRSS23 KCNQ1 GFI1
